Paper: PMC13505117
Gene lists read by software from the paper's tables and supplementary files (Rummagene). Names were converted to human gene symbols, whatever the organism studied; row order is not kept.

Column: 12931_2026_3723_MOESM2_ESM.docx-1-Gene
Genes (6): CCL20 CCL22 CXCL10 GAPDH CXCL9 CXCL11
